Paper: PMC8236958
Source: Rummagene, which extracts columns of genes from supplementary tables. Genes are given as human symbols even where the study used another organism, and not in the table's order.

Column: Table_1.XLSX-Table_S1-Unnamed_5
Caption: RES sheep compared to the SUS group. The list of DELs is shown in **Supplementary Table 1**  Differentially expressed gene loci sorted based on p-value and the list of associated long non-coding RNAs (lncRNAs) along with the information of novel lncRNAs  Click here for additional data file
Genes (1803): CYB5A, TRAK1, C11orf71, KIF3C, RB1CC1, LARP1, FBXO33, PLXDC2, ELP1, MCM3, KLHL12, CAGE1, TNRC6C, PRDM4, CRELD2, JAK1, NUCB1, TTLL7, ALDH1A1, E2F4, TMEM170B, POU2AF1, MRPL11, DOP1A, PHTF2, DCBLD2, UBXN2A, NBEA, BICDL1, TUT7, CLEC16A, ASIC3, SPART, ETV3, VMA21, TMTC3, KLHL24, CREG1, NCOA3, ZNF532, MYO9A, TGIF2-RAB5IF, CAMSAP2, TST, HECA, TMSB15A, ABHD16A, PLEKHG6, PSMD8, SFXN1, GMFB, ALG12, UXT, AP4E1, SLC35A4, THSD7A, IDH1, BDP1, ATOX1, UNC93B1, ZNF189, MRPS25, EIF4EBP1, CKS1B, ARHGAP22, MAP3K21, TLCD3B, MFNG, PSMB10, FRMD3, UBL3, SDF4, ZBTB24, SORBS1, SPRED1, OTUD4, CDT1, BTBD10, PLEKHG2, ACSM1, THAP4, HTT, CNNM4, CNMD, MYNN, LSM7, MRPS11, ZNF410, PIK3CA, SLC39A1, PDPK1, IL5RA, IBA57, DHODH, TUB, PTPN21, SLC17A5, RASAL2, ROCK1, EPS8L3, ANTXR1, RPL8, IGHMBP2, ACADVL, TMED5, TXN2, C1QB, ECT2L, SETD5, TASOR2, TARS1, APEX2, LGALS3, ADAM11, P4HB, MAP1A, NDUFS8, FCHO2, FAM124A, AURKB, EXOC8, KLHL15, TUT4, SFXN5, IGF1R, ADGRE5, CIBAR1, AFF4, SPAG9, ZDHHC17, SCAPER, CTDSPL2, SMAD9, PDCD1LG2, TAF2, ALMS1, ZBTB43, UBR3, GJA4, PRRG1, OAF, ZNF248, IL13RA2, ITCH, CACNA2D3, GRIP1, DPM3, PRPF38A, PRKACB, BMPR1A, HCN1, SSR3, EDEM2, IPO4, TECR, TCP11L1, MLLT6, KLHL2, ZMYM1, ATP5MJ, HAPSTR1, VAMP7, PPP1R9A, STARD4, STEAP3, CD74, SF3B5, EXOSC7, RASGRP1, ANKRD24, ABHD5, S100A11, RPS27L, CHMP4B, PTCHD1, ENHO, RASA2, FAT4, CDC40, GAPT, TMX4, GRPEL1, PDLIM5, NUDT6, BCAP31, ALOX5AP, PAGR1, CCSER2, PLCB1, PIAS2, SMG7, PLEKHM3, MDGA1, TP53RK, ALYREF, WIPF2, SLC6A6, FGD6, INSIG1, KRTCAP2, CTNNB1, CYB5B, TMEM164, ITGA7, PHYH, G6PD, STAU1, UBA52, WDPCP, CSDE1, PGC, OPA1, ZNF280B, SNRPC, DPP3, MID1IP1, RPS19, DCAKD, PPM1E, IGLON5, COTL1, MAP4K4, CALR, EIF2AK4, ECI2, NAA16, FABP5, ZNF449, TRMT112, PPA1, TEX264, SOS1, RLF, SRPK3, SPTY2D1, ZBTB38, EBI3, SAMM50, TPM3, RPL29, MAGI2, KIFC1, IRF1, NDUFAB1, ISYNA1, ZNF292, SIGMAR1, APLN, NDST3, DCAF10, REEP1, GCC2, OXSM, ZNF710, SACS, PRR15, PFKFB3, NF1, NEURL1, SURF6, KANSL2, TNFRSF6B, RNF2, COPE, CDK4, ELK4, MKLN1, SETDB1, PCNA, ARAP2, FAU, KPNA5, CHM, KCNC4, PLA2R1, SLC22A3, RUVBL2, RPL11, MAN1A1, FKBP7, MPC1, FGB, INTS6L, TMEM168, GTF3C4, ASRGL1, PHC3, CILK1, BOLA3, UBL4A, UQCRQ, CLEC4G, FAM120B, PDZD7, KDM6B, TRMT2B, DMTF1, UBR5, ARMC10, RFTN1, EPG5, RAB5C, DENND5B, KLHL4, RSBN1, ENAM, KIF18B, ABCB1, BCL2, RANBP2, ROCK2, TBC1D9, TMEM245, TKT, TH, DCUN1D3, SMAD3, INSC, MRPS12, MSH6, TIMM17B, WDR47, CUL3, SENP5, CDS2, ZBTB11, FCER1A, RCOR3, SKIC3, GFOD1, CLPP, FTH1, PCMTD1, ATXN3, COQ2, SP1, MTSS1, PHLDA1, RPL28, GLB1, PCDH7, NIFK, MAB21L3, TMEM205, GUCY1A1, RPS3, CYP46A1, KDM7A, COX5B, GOLIM4, CACNA2D1, TRAPPC5, ASF1B, EFHD2, KLHL28, GULP1, ZNF175, LRRK2, CAMK1D, LGALS12, NR2C2AP, RBMS3, COL27A1, ST3GAL2, WDFY1, VSIR, GFI1, PXDN, G3BP2, APBB1IP, CDC14B, IGFBP2, DUSP4, CLIP1, TALDO1, CDK14, UBA6, HPGD, WDR83OS, SNAI2, ERP29, MAP3K11, ITGAX, COL6A5, EVI5, MRPS24, ENAH, C3orf70, SMCHD1, SYNGAP1, JADE3, CUL9, PGM2L1, FAM240A, HIKESHI, ADGRL3, CCL2, CFAP97, PHF10, RBKS, DNMT3A, SMOC1, SLC38A11, SDHA, RPS14, MRPL16, CDH24, OXCT1, NSDHL, ACOT7, DCN, AP2S1, PDS5B, CYGB, S100A16, ZKSCAN7, ABCB10, PRPS1, TRIM2, KIF3A, HGH1, PPP1R15B, PPIL4, RNGTT, ENO1, COX6A1, CCSER1, ERO1A, BARD1, MRPL34, MRPS15, TARS3, SLC50A1, PMEL, SLC25A19, RUVBL1, RAB1B, STAP1, PRMT9, GALK2, DAGLA, CIDEC, GTF2H1, LRRC72, WDR48, POLR2E, STAC, STYX, TMEM38B, MYLK3, GABBR1, MOB1A, RASGRF2, POU2F2, MTMR7, BLOC1S6, MMP15, H2AZ2, USP13, POLR1G, KDM2A, CD109, THAP5, TMEM135, ELOVL1, SMC6, KIF5B, MMP28, NPAT, DAD1, SCAMP4, VANGL2, SEC14L5, AHCTF1, GAS6, POLR2B, HSPH1, RUFY2, GLYCTK, ITGA3, PRUNE2, COL24A1, ZWINT, ACSBG1, TMED1, EGFLAM, JCHAIN, CLASP2, REEP3, KIAA0586, ZC3H11A, SPTBN5, MERTK, PSMA6, ZNF644, KIAA1328, MED23, SLMAP, TSHZ3, FIGN, RPSA, PSMA1, MYEF2, BTD, ITM2B, ZMYM3, MORN5, JADE2, ATG2B, FIS1, CPT1B, CHCHD10, PKHD1L1, JPH1, TK1, OXSR1, MTFR1, TAF4, AGL, CTDSPL, ANO4, MAST4, STK39, IKZF5, MORC3, P2RX7, BROX, RNF207, AJUBA, ADAM15, USH1C, ABCB7, FGL1, DNAL1, ARMC12, TMEM230, PCM1, P2RY1, GGH, ATP6V0D1, ARHGAP20, EXT1, VEZF1, NRN1, CD81, LATS1, NAPA, SNRPB, API5, PELO, ATP8B2, HK2, ISG20, ALDH3B2, PDCD1, DLEC1, DIDO1, VWA2, LRP10, VCPIP1, EPC2, MRPL2, ARG2, SMARCA5, SIPA1L2, SCN8A, ATXN1, NFAT5, IL1RAPL2, TMEM106B, GNB4, CELF2, SANBR, IPPK, SETD2, ITGB1, WDR26, TYMS, TCN2, CCNT2, MRPL9, PLEKHA5, HSH2D, PTGER2, TNKS, LRP12, NUS1, LGALS4, TMF1, CNTLN, B2M, SEMA3C, CAMTA1, C1R, CDKN1A, NEK6, RAVER1, NAA38, KLHL27, MLXIPL, COX14, HDAC9, CLCN6, LOXL3, B4GALT6, TCF15, CKS2, RAPGEF2, SCYL2, IFNAR1, RPS6KC1, GTF2A1, TMTC2, ZYG11A, HSF2, TYK2, TTC33, LGMN, SUCLG1, SLC25A24, RCBTB1, CYBA, SPATA6L, POLK, RAB3GAP1, ENTPD7, SACK1E, DAPK1, BFSP1, PREX2, RRM2, KNG1, CTSB, UBXN7, GATA5, NEK1, LRRC58, BCLAF1, NDUFA10, ANKS1A, RBP4, CDCA3, NR1D2, MOB1B, GPRC5C, SYNJ2, PPFIA4, HYCC2, LRFN1, SP100, TAPBPL, SUN1, ATXN7L1, SSR2, UBR1, SDF2L1, KMT2E, STT3B, BCL2L15, ANGPT4, IFT172, CYFIP1, THSD7B, LDLRAP1, IFT81, ALOX15, ALDH5A1, ATG3, FAM13B, FKBP8, THRSP, NUP160, USP46, CUL4B, MAST2, SLC37A2, PSME2, MRPL27, GPAA1, LY6E, ALG5, LONRF1, DCTPP1, ZNF512, CNTN5, WDR74, ITGA9, PHLDB2, SLC38A12, EIF3I, UEVLD, UBE2H, CD69, ZMYM4, DLC1, CYRIB, NHS, PM20D2, TDG, ATP7B, EDARADD, MAP3K7, NFIB, SHMT2, ADIG, AS3MT, ATXN2, PSAP, FEM1C, GSAP, MBNL2, PLBD1, PM20D1, RABEP1, COQ4, TMED3, ATP5MC1, SLC24A2, PSPH, YES1, SYTL3, LRRC7, ZFR, MGARP, NR1H3, UBE4B, CASZ1, TPSB2, PRKCI, FTO, BCL2A1, PSMG4, TBC1D12, EPHX2, HCFC2, COL4A2, ANKRD39, CHD1, RHPN1, CREBBP, YIF1A, SAMD4A, SLF2, GALE, KLF11, SMURF2, ULK2, SLC41A3, RXRG, BACE1, PHLPP2, NFE2, RUNX2, SLC38A1, PALM3, RAPSN, PHKA2, PHOSPHO1, LEMD3, PPT1, DDX3X, OGFOD3, NEDD8, SMC3, ECPAS, ASAP2, DBI, TMEM65, CTPS1, RPL10A, SCML2, AVPR2, SAMTOR, HMGN5, WDR17, TRIM45, RBX1, EIF3K, KCTD12, KIF24, PARP10, FAM199X, RUFY3, PATL1, TFPI2, DYM, STAG1, SHPRH, TMEM219, KANSL1L, LAP3, DCP1A, APMAP, ACO1, GAPVD1, SLC39A8, H2AX, FBXO17, PLIN3, ADAMTS12, RORA, GPSM1, CGGBP1, TUBGCP4, LAMA5, AHDC1, INVS, FHOD1, CNOT7, MGST1, TXNL1, GRIK2, CBFA2T2, PRKD1, GABPA, BLVRB, ZNF711, DGKE, MRPL14, CASQ2, THEM4, MANF, ANO1, PSIP1, SLC24A3, SLC2A5, IL33R, KANK1, MT-CO2, NRCAM, PTGDR, BAHCC1, INTS6, ACOX1, WDR77, TICRR, SHOC2, TSHZ2, UQCRC1, USP34, GADD45A, USP2, SOCS7, CDK17, LCLAT1, WASF3, ABCA5, SERPING1, RNF111, PARG, FCMR, AP2A2, TBL3, ATOSA, ATP13A3, C12orf57, MSL2, HIPK1, SUCLA2, RPS10, SLC1A5, ALPK1, RAB33B, KIAA1549L, SSPN, RBL2, HNRNPAB, IL20RA, TMEM47, TTC3, CD82, NTSR2, LEPR, SDC4, DNAJC24, LFNG, TPK1, GET1, CSNK1G2, CEP290, MAP4K5, RNF5, DENND6A, FH, AMMECR1L, KLHL20, EMC8, CYYR1, CASKIN1, ARFGEF1, NWD2, MRPL46, STXBP5, MRPL12, FBXL3, TNIK, STRN3, TENT4B, BCOR, ATE1, RNF166, ARL13B, PHACTR2, ZC3HAV1L, IL17RD, DSTYK, JADE1, ADGRE3, RHOH, TSC22D4, MEGF10, TNFRSF1A, PPP1R12A, FBP1, CCL24, TTC23, DYRK1B, FHAD1, YAP1, DDX21, CATSPERG, TCAF1, PGD, PFKL, STK24, ELF5, ID1, PPM1K, ELMOD2, AKAP11, PPP4C, FNIP1, NME1-NME2, PSMA5, KPNA2, LNX2, GRINA, TMED4, CHAF1A, ACSL1, DTYMK, HIBCH, ATP5F1E, AGPAT2, PSME4, PAPOLG, LIN7C, MACF1, ASS1, RALY, PPARG, CHKA, TNFSF12, SEC22B, BEND7, ANKRD10, SEC24B, PMF1-BGLAP, SUCNR1, ZNF496, DHCR7, PLBD2, CACNB2, WDR93, CLSTN3, CUL5, WASL, RABEPK, LY86, PLEKHB2, DNAAF4, TSACC, ACAT1, NIPBL, ATP5F1B, CYP2F1, MARF1, GRIA1, EEF2K, RAB6A, RELN, LDB3, RPL32, LPL, HHIPL1, ARHGDIA, HSCB, LCA5, ZCCHC14, JAML, PHB2, ATRNL1, ZRANB1, SPRY3, CNDP2, STX7, KCTD7, PIK3C2A, DYRK1A, DECR2, CCNT1, PIN4, P3H1, TBKBP1, CMBL, POLR2G, FNDC1, COL6A6, SLC25A46, MRE11, ORMDL3, NR2C1, MRPS7, HNRNPR, ATP5MC3, PSMB1, CHRM2, FAM184B, SENP1, PCLO, S100B, RBM42, TMEM167A, DRG1, COL4A3, LAMTOR4, HNRNPLL, PDZK1IP1, STXBP4, BACH1, EXOC3, CREBRF, APRT, ATP10A, DDX39A, SCD, GPS2, C5orf24, OSBPL8, TM6SF1, DIP2A, SP4, SLK, RPS16, PDP2, SMAGP, NHP2, HEATR6, ECHS1, PRPF39, NPR2, SLAIN2, CDH6, SPOPL, MGLL, OAZ1, ALPK2, PLB1, MRPL24, SRSF9, LARP7, DNAAF9, GPR173, RSBN1L, EIF3G, FBXO4, SLC25A33, GLUL, PCGF5, ZNF296, ARHGAP21, NDUFB8, DRC1, CNBD2, WAPL, BCAR1, ADRM1, BCAM, MAP3K5, CD164L2, ITLN2, CLIP4, KCTD9, KIF1A, COXFA4L3, NDUFA2, LIG1, RBM25, MESD, VPS13D, C1QBP, CEP162, USP25, CMSS1, SLC25A42, WDR36, HIVEP1, CNTNAP1, SERPINH1, ASCC2, S100A14, SLC43A3, GPAT3, CDO1, NIPA1, KLHL14, HSD17B10, MGAT3, DIS3L, STX11, TPCN2, SIRT1, PLXNA3, CORO6, SMARCA2, SLC25A5, EIF4A1, SLC68A1, GLI2, DNASE1L1, ASNSD1, CORIN, NEMP1, GPRC5B, CCDC117, PSMB3, BCKDHB, SMARCA1, BCORL1, FABP4, SETD1B, ZBTB10, TMBIM6, TMEM208, TMX2, PEBP4, ADI1, USP20, AKT1S1, SLC25A11, RC3H2, IFT56, FLRT2, GEMIN7, KIAA0232, RFESD, FAR1, WDFY3, PADI4, ACSBG2, GPATCH2L, TXN, GOLGB1, PLCL1, NUP188, SREBF1, RPS21, CTTNBP2, NOB1, PPFIBP1, PKD2, SAE1, SPATA17, MRPL17, GSTM3, CAMTA2, MYCL, DPH6, PCYT2, PAK1, TOMM40, RPS5, LPAR2, IRAK3, KLF8, PLD3, ANKRD13C, SH3GLB1, CACUL1, ALCAM, DPM2, SFXN3, CLNK, CMYA5, MAP3K13, CEP350, ALPK3, ABI3BP, COPG1, RPS11, RDX, LRP3, GNAQ, MPDU1, LMAN2, PSMA3, STK35, SNX5, SLC25A1, ALAS2, PNPO, CST3, MOCS1, MMP11, CRHR2, ARHGEF40, SEC61A1, MDFI, RUNX1T1, UQCC6, PPIB, SLC7A5, SMIM13, KIF27, DTNA, OGA, CLCA1, TRIM23, TFRC, NUDT12, MSRB1, HHIP, GEM, SRRM2, NUP153, SNRNP25, ST8SIA4, ANKIB1, KCNQ4, CDIPT, PATL2, TNPO1, ACSL5, METTL26, LANCL1, CA4, APPL1, INPP5B, ACSF2, MANSC1, LCN2, C1QA, ALDH6A1, KRT15, AMPD3, NRG4, LNP1, ADAMTS20, TRARG1, TUFM, FUBP3, MZB1, CDC73, AGO4, CCL22, RBM39, GLCCI1, ELOF1, H2BC15, PC, EIF3A, SLC38A2, MEX3C, CIDEA, PAOX, CYB561D1, GDAP1, IFI35, EMSY, STMN4, OXNAD1, SLC25A22, GLE1, HACD1, ABHD12, MYCBP2, HRH1, RNF19A, EFR3A, KLHL42, KLHL23, CPEB4, ZNF654, PARP8, MCM5, TRERF1, RIT1, SAMD8, PDIK1L, NOAZFP, PCOLCE, KIAA1958, FBXO6, THUMPD3, CPEB3, KIT, SLC25A39, LRCH1, LRCH2, UBE2D1, RPS20, TRHDE, NADK2, KLHL25, NEDD1, ASPA, PLCB4, RASA1, PIKFYVE, HAGH, AREG, SLC30A4, RB1, ARIH1, SH3GL1, ZNF782, RANGRF, STXBP2, DAB1, CADPS2, SIPA1L1, SIVA1, CORO1A, PLN, UQCR10, DCST2, DLG1, NOTCH2, SPC24, UBE2L6, MED13L, PTPN13, ARPC1B, DOCK4, PTPN11, CNNM2, STAT3, COX4I2, ADAMTS16, PPP2R3A, CCP110, ANK3, GATA1, GLS, RPL10, ATG14, STOML2, SF3B1, SLC18A2, ADIPOQ, SLC22A16, EPB41L3, ALDH1L1, IL31RA, PUM2, MTMR12, PRRG3, CDK13, MIDEAS, TRPC1, MGAT1, F3, MAP4K3, PICALM, GPX3, ZNHIT6, NBEAL1, CYC1, ODF2, FAT1, ATP2C1, TSPO, SEMA6B, NUDT9, NHERF1, CEP97, RPL23, NCKAP5L, RALB, ZNF12, COQ7, DZIP3, NCOA6, FHIP2A, PSMD6, TMEM11, PDIA4, PLXNB2, TMEM214, DOCK3, NPRL2, ABCC5, LAMTOR1, DDOST, SLC2A1, UTRN, COQ10B, C4BPA, APC2, APIP, COMP, PRR13, OXR1, DGAT2, SYN2, ARHGAP26, GCSAML, RFX7, ETHE1, ADIPOR2, C5orf22, RDH10, DERL2, WNK3, COX8A, PPP1CA, POSTN, IRX5, PSMB9, RNF123, DCPS, C17orf75, ADRA2A, RPLP1, TRIM33, STARD5, SYNE1, HSPG2, EIF5A2, PDP1, C18orf54, OS9, C1orf216, SVIL, SLC36A4, SMOC2, PDE7A, IGF2, MPST, SH3GLB2, GPX2, SLC4A7, ACADS, BLTP1, UBE3D, TEKT3, LPCAT3, PBXIP1, SLC25A27, ITGB1BP1, TNFAIP8, RAB11FIP2, HOOK3, PRDX1, MIER1, EPHA3, ICAM1, AKAP6, WDR73, NDUFV1, OCEL1, WDR44, AASS, MAPT, COPZ1, SERAC1, TUBGCP5, PSMB7, SBNO2, KNOP1, RASGRP4, NUDT2, FBXO45, ITIH3, MRPL54, RPS13, DOCK7, DDX17, PAIP2B, INTS2, ALPL, GAR1, ASAP1, DKK2, CARNMT1, NHLRC3, TMEM147, PTPRO, LRCH3, LSM2, SLC12A6, SCAMP1, IFT54, HMBS, KIF5C, SPTSSB, NHERF4, VIPR2, CDK2AP2, ARHGEF10, CFAP46, KTN1, TUBA4A, MBNL1, GIGYF1, CEP15, GDF5, LDLRAD4, NDST4, HACD2, SRGN, TMEM88, GPX7, RAD21, FMNL2, CORO1B, CILP, CSGALNACT2, PTGDR2, POLR2F, MRPS23, KDM3A, ECI1, TMEM129, ARHGEF11, IQGAP2, STAU2, DGKZ, SATB1, SLC39A10, FAM76A, PRADC1, RNF214, DUOX2, CCDC167, ACBD3, LYSMD3, TNKS2, MIER3, IFRD2, FBXO30, COMMD9, PRP4K, ADISSP, WNT9A, BRWD1, ADRB3, MICU3, SLC2A4RG, AGO2, CLIC5, HM13, GCAT, PHF3, S100A5, USP33, TAF5, PPIL6, CCDC186, PCK2, LSM4, RPN1, TP53BP2, RAP2A, NSD3, PLEKHA1, NADK, GNAT2, C1orf54, AKR1A1, MRPL37, STXBP1, POR, BUD23, PPP1R3B, MRPS18B, ELOVL6, SLC16A5, SLC3A1, TPP2, ARL2BP, CEP120, MGAT2, PDCL, SP110, KXD1, C5orf15, DNAJC9, PPP1R1B, CCDC88A, TMEM258, PSMB2, GNB2, MRPL48, ME3, ZMYM2, TFDP1, LYPD6, FANCM, RNASEK, JRKL, DDX46, PEX13, B3GALT6, TMEM64, SLC45A4, ZNF740, SCAP, MYDGF, SGTB, AFTPH, AEBP2, SAR1B, HIPK3, POGK, CFL1, ZBTB7C, SOS2, ITGB8, CEP76, RPS25, VPS51, PROSER1, SBF2, NME9, FPGS, DHX15, ALDOC, BOP1, RPRD1A, NAXE, TUBGCP6, INPP4A, DKKL1, G0S2, NEIL3, TMEM120A, PDE4DIP, AGPS, AK2, ATP5F1D, SCRN1, QPCTL, GABPB2, ATRIP, PIGS, SND1, GPI, SCAF11, FCGRT, SHCBP1L, KIDINS220, RPS27A, RP9, C12orf56, CA10, ITSN2, MYO5A, KRAS, CNPY3, ELF2, FBXO11, ARID1B, CDCA8, CPED1, PRKG1, SSX2IP, SEMA6C, CCKAR, MID2, RGP1, TTBK2, HAT1, RNF181, DUSP5, SOCS5, LBHD1, AKIP1, SST, JAGN1, NETO2, SOD1, KRT8, FCHSD2, LMBRD2, DEPDC7, DOCK8, DECR1, KIF1B, RYBP, LGR4, SNX13, APOE, DHX35, MICAL3, SMG1, ELOB, GMPR, DHRS9, ILF2, DNAJC18, PBRM1, PSMB8, LAMTOR2, CA2, PANX1, CENPN, DPP8, FBXO28, PSMD3, POMP, ACSS2, PTP4A3, OCA2, TMC6, IQGAP1, MYOZ2, RHBDL3, RAB11FIP3, SLAMF1, BAZ1A, TMEM119, RAI1, THAP2, ALDH16A1, METTL23, CNST, CXorf65, TIGAR, CDKL5, PDLIM7, S100A2, CENPS, ORAI1, DHRS3, NDUFB7, KRT20, RECQL, HPS5, TRIM66, THADA, NEK7, SSR4, KBTBD2, MPDZ, STKLD1, PCCB, ABCB5, MYO9B, UROS, NPM3, PCBD1, FASN, ZNF318, DCAF6, LRIG2, DZIP1, TRPM4, GNG12, CPTP, B4GALNT2, INPP4B, MRPS18A, CELA1, NEDD4, SLC2A12, SON, KRT23, SPIN1, GNA13, CLCN7, FBXL2, WWC2, GLRX5, RNASE13, IARS1, MVD, MPLKIP, ABHD11, OPTN, UBAC2, CDC20, UHRF1, DMAC2, USP49, MBTD1, ADNP2, EBP, EVL, PRDM2, MLST8, PJA2, LSM3, TXLNG, SLC30A9, FASTKD1, SLC35D1, COX5A, MRPL52, INCA1, GCNT7, TP53, CSRNP2
